Paper: PMC11854148
Source: Rummagene, which extracts columns of genes from supplementary tables. Genes are given as human symbols even where the study used another organism, and not in the table's order.

Column: cimb-47-00130.nxml-Table_3-Gene_Name
Genes (33): ULBP2, CAT, TERT, ELN, CD274, NQO1, KEAP1, L3MBTL2, MT1E, IL6, MT2A, RAET1E, MMP1, SESN2, VMA12, SOD1, MT1X, ULBP1, MMP3, JAK2, SIRT1, BACH1, MICA, MT1G, FTH1, MSRA, TXNRD1, TXN, CISD2, VAMP7, FTL, FOXO1, SESN3
